Paper: PMC8692769
Source: Rummagene, which extracts columns of genes from supplementary tables. Genes are given as human symbols even where the study used another organism, and not in the table's order.

Column: fonc-11-744107.nxml--Gene_markers
Caption: NK cells, dendritic cells, Th1 cells, Th2 cells, Tfh cells, and Treg cells ( **Table 5**)  The correlations between CD146 and gene markers of immune cells in ccRCC and normal cells by GEPIACD8ACD8BCD3DCD3ECD2CD19CD79ACD86CD115(CSF1R)CCL2CD68IL10INOS(NOS2)IRF5COX2(PTGS2)CD163VSIG4MS4A4ACD66b(CEACAM8)CD11b(ITGAM)CCR7KIR2DL1KIR2DL3KIR2DL4KIR3DL1KIR3DL2KIR3DL3KIR2DS4HLA-DPB1HLA-DQB1HLA-DRAHLA-DPA1BDCA-1(CD1C)BDCA-4(NRP1)CD11cT-bet (TBX21)STAT4STAT1IFN-γ(IFNG)TNF-α(TNF)GATA3STAT6STAT5AIL13BCL6IL21STAT3IL17AFOXP3CCR8STAT5BTGFβ(TGFB1)PD-1(PDCD1)CTLA4LAG3TIM3(HAVCR2)GZMB
Genes (43): BCL6, CCL2, CCR7, CCR8, CD163, CD19, CD2, CD3D, CD3E, CD68, CD79A, CD86, CD8A, CD8B, CTLA4, FOXP3, GATA3, GZMB, HLA-DPA1, HLA-DPB1, HLA-DQB1, HLA-DRA, IL10, IL13, IL17A, IL21, IRF5, KIR2DL1, KIR2DL3, KIR2DL4, KIR2DS4, KIR3DL1, KIR3DL2, KIR3DL3, LAG3, MS4A4A, STAT1, STAT3, STAT4, STAT5A, STAT5B, STAT6, VSIG4
